Source: Rummagene, which extracts columns of genes from supplementary tables. Genes are given as human symbols even where the study used another organism, and not in the table's order.

Genes (5): MSH6 ATM OGG1 MSH2 MSH3
Column: v1.xml-Table_4-Gene

Paper: PMC3288311
